Paper: PMC7093175
Gene lists read by software from the paper's tables and supplementary files (Rummagene). Names were converted to human gene symbols, whatever the organism studied; row order is not kept.

Column: aging-12-102913-s001..xlsx-Sheet1-Supplementary_Table_1_The_most_significant_survival-related_genes_in_HCC
Caption: HCC patients. The list of significant survival-associated genes in HCC tissues are shown in **Supplementary Table 1**
Genes (422): UBLCP1 ACKR1 B4GALT2 RARS1 TMEM106C RAMP3 BTNL9 RTN3 PGBD1 CAPG TRPC4AP STEAP1B DENND5A LLPH SLC39A10 GNL2 SLC29A3 EIF2S2 CELSR3 NUP85 ADRA2B CFHR3 ZFPL1 SSR3 TMED7-TICAM2 NKX3-2 FTSJ1 AURKA TOMM34 RAN SAMD13 LCAT PTTG1 PET117 AP5Z1 TEDC2 AGTRAP CFHR4 UBXN2A ILKAP CFAP96 SFPQ PRR19 TAF3 UBE2E1 PSMD13 CDC20 CAD CCDC137 SLC1A5 ATP6V0D2 ETV5 WDHD1 MTCH1 ANXA10 FANCL MRPL11 AGPS HCFC1 FHL3 SNX7 CEBPZ KDELR1 RGS20 TMEM115 TCF21 ZNF789 POLD1 CHMP3 SLC22A1 MSANTD3 CBX2 CDCA5 CCDC34 NABP2 TTLL4 DTYMK GEMIN2 WDR4 GRIN2D CMSS1 DHDH TAF11 EIF5B OIP5 RNFT2 ILF2 CIMAP3 SPINDOC IMPDH1 SF3A3 ELOVL1 GPSM2 ABCC5 CDC25C MKI67 ZNF133 SKA3 CENPM CD58 SGO1 MED19 MED8 LARS1 ACYP1 UBE2D2 SAC3D1 NDC1 DYNC1LI1 CEP55 IFT20 MCM10 CLIC1 NME6 CSTF2 CRNKL1 CCT4 NUF2 PRAF2 KPNA2 XRCC3 RAB35 BAMBI ERCC6L METTL1 HDAC2 MCM7 SNRPE YBX1 RDM1 CDT1 SH3GLB1 UBE2S TXNL4A ACOT7 PSMD1 PRR13 H2AZ1 LMAN2L CBX3 CCT7 UCK2 ATIC MAMSTR LRRC41 RAB42 MED10 ERCC1 PES1 TP53RK SRD5A3 GTF3C2 NEIL3 TOP2B ARMC10 PHC2 INPP5F SGO2 NAP1L4 GP6 UBAP2L MCM8 HAUS6 CCNB1 MRPL36 CENPQ SLC11A1 PPP2R1A ITGB1BP1 GPATCH4 CHCHD2 ADISSP COPRS MUTYH COA4 LRRC42 RNF24 NCBP2 EXO1 UPF3B CDCA2 PPIL1 SRL RAD54L AHSA1 SLC16A3 E2F2 AUNIP ST6GALNAC4 RPUSD3 MAPKAPK5 ERP29 SLC52A2 MMP1 MARCKSL1 ERI3 NCDN PPM1G NOP58 SLC16A11 UPB1 SMG5 E2F5 DDX56 FFAR3 NUP37 MBOAT7 GAPDH POLR3C KRABD3 NAT9 ZNF248 MRPS15 SEC61A1 JPT1 APRT RNF8 SRSF2 GYS2 KIF2C MITD1 MCM3 ARF4 PIGU FAIM MMP10 ITM2A DYNC1H1 DUSP12 VPS45 MTMR2 ISY1 TMEM234 TUBG1 COMMD3 SEC61G NUP205 ACOT8 ENTREP3 TMEM237 ZNF691 ZC2HC1A RAB24 CYB5D2 MRGBP TTLL1 CBX1 YIF1B APIP PPIH FAM24B STK39 TUBA1C PPHLN1 PRC1 TBX19 ZBTB40 SPC25 TMEM185B NUP155 FBXO5 NEK2 IER3 SHLD1 FBXO30 PRPF39 CDC45 MAPT MIX23 TTYH3 PRDX1 HOXD9 ERGIC3 SPP1 EWSR1 TMEM14C BRD8 ANKRD24 LPCAT1 TBL1XR1 TRIP13 PLOD2 UQCC3 TMEM147 MYLK2 CCDC134 ZNF239 CPS1 CENPI MRTO4 DNASE1L3 HM13 RTL8A POLR3D MPV17 FKBP4 CDC42EP2 EZH2 TARS1 MYL6B RBM14 VPS37C METTL18 SLC30A6 NHERF1 WDR77 TM2D1 SUPT5H PDSS1 VPS72 DYNLL1 XPO5 ATP1B3 ENO1 TIMM23 THAP3 ZNF516 PPP1R14B LSM5 CLEC3B FAM50A ABCF3 RRP12 CCL14 CCT3 HILPDA ANAPC1 CDCA8 RBFA KIF11 MKLN1 SLC9D1 XCR1 MMD MYPOP CLTA HSF2 GNAI3 METTL5 ZNF576 HEXB SOCS2 PAIP1 DDX11 BRD9 POLR2L B4GALT5 SRSF9 CDK1 KIFC1 ESCO2 SLC41A3 ADAMTS5 E2F8 LYSET COA8 DHX34 PRMT3 RPIA PARD3 THAP2 KTI12 C8B PTDSS2 TARDBP RANBP1 RRP8 BRK1 SNRPD1 SNRPB2 DDOST SMOX SNRPA DNAJB2 CEBPZOS POLR2G NEU1 ADH4 DLGAP5 EIF2B5 B3GAT3 BBS7 VPS26A N4BP3 EIF4A3 CHORDC1 ARHGAP39 SUPT3H BCL10 CNTN6 ARMC7 RCL1 RAB5IF REXO4 ARHGEF39 AMD1 HMGA1 APLP2 CES3 CCDC167 ZNF408 UQCRH EHMT2 MRPL35 TICRR SMS VOPP1 SF3B4 GNG5 BIRC5 HEATR5A G6PD DLGAP4 RPLP2 SCML2 CDKN2C TMEM79 RNF145 USP39 ADAM12 SEC14L2 CHEK1
